Paper: PMC8445721
Gene lists read by software from the paper's tables and supplementary files (Rummagene). Names were converted to human gene symbols, whatever the organism studied; row order is not kept.

Column: OMCL2021-9957908.nxml--Gene_name
Caption: 2(f)). The general information of the common hub differently expressed proteins is presented in **Table 2**  The general information of the common hub differently expressed proteins between AS+CS and ASLSSACAT2ACLYCSOGDHATP5C1
Genes (6): ATP5F1C CS LSS OGDH ACAT2 ACLY
